Source: Rummagene, which extracts columns of genes from supplementary tables. Genes are given as human symbols even where the study used another organism, and not in the table's order.

Genes (17): EPAS1 IL1B ANGPT1 GRIN3A IQGAP1 FZD4 ABCA4 TFAP2B FLT1 IL1R1 IGFBP2 GRIN2B KALRN LRP5 RELN IGF1R CETP
Column: v319.xml-Table_2-Gene

Paper: PMC10948377
